Paper: PMC4821875
Gene lists read by software from the paper's tables and supplementary files (Rummagene). Names were converted to human gene symbols, whatever the organism studied; row order is not kept.

Column: ncomms11089-s14.xlsx-Sheet1-Supplementary_Data_13_Primers_used_for_pyrosequencing_analysis
Caption: Supplementary Data 13Primers used for pyrosequencing analysis
Genes (6): AMER3, KLF14, GNPNAT1, HLTF, ZNF518B, FHL2

Column: ncomms11089-s6.xlsx-Sheet1-Unnamed_1
Caption: Supplementary Data 5DNA methylation and gene expression correlates in human pancreatic islets
Genes (24): CITED4, GPC5, GATA6, RPS2, LRIF1, RPS18, RANBP17, ZNF518B, CENPV, MCPH1, KIAA1143, PHF11, MTHFD2, HENMT1, HLTF, ZIC1, HSPA1L, GFI1, FHL2, MOCOS, ABCA3, ARFGAP3, GNPNAT1, AMER3

Column: ncomms11089-s3.xlsx-Sheet1-Unnamed_1; ncomms11089-s4.xlsx-full_dataset_top_age-Unnamed_1; ncomms11089-s2.xlsx-full_dataset_top_age-Unnamed_1
Caption: Supplementary Data 2Cross-reactive probes
Genes (86): TRIM59, RPA2, TUBG2, GOLT1A, CD81, PEX14, CITED4, NRIP3, ISM1, RANBP17, SYNGR3, TXNRD1, COA7, MIER2, PRDM2, OAT, SLC8A1, MKX, FEM1C, PROCA1, EPHA4, SNED1, DMRTA2, DES, AARS2, GNPNAT1, KLF14, MCM6, MCPH1, CCNI2, GPR157, DOCK6, RNPC3, SIX6, MRPS22, ZIK1, SPSB4, ZFP64, ATL3, H3C10, ZIC1, MOCOS, KDM3B, NHLRC1, ZYG11A, RPL10A, MSX1, CILP2, SNAI1, ANXA2R, ARHGEF19, DNAAF3, NRBP2, H2AC11, ILDR2, PBX4, BTN1A1, PPRC1, GCM2, H2AC16, ELOVL2, CHRNB4, HSBP1, ZNF549, SH2B3, C2CD5, ZNF518B, ZNRF3, PRLHR, CENPV, ZFR2, GRIN2C, OCA2, CYP26B1, GPC5, NTNG2, MRC2, H3C11, FTL, CCL28, UBB, CCND2, VIM, AURKB, SLFN12L, RAD21L1

Column: ncomms11089-s9.xlsx-full_dataset_top_age-Unnamed_1
Caption: Supplementary Data 8Methylation sites that are significantly associated with age in both pancreatic islets and blood
Genes (47): SIX6, CD81, NRIP3, TRIM59, ISM1, CHRNB4, PBX4, RPA2, ILDR2, ZIC1, DOCK6, ELOVL2, RAD21L1, GOLT1A, MKX, SLC8A1, PRLHR, SNED1, DNAAF3, ZYG11A, DES, CYP26B1, TUBG2, MSX1, GRIN2C, NHLRC1, CENPV, C2CD5, SNAI1, GPC5, GCM2, MRC2, ZFP64, AARS2, CCNI2, ZNRF3, NRBP2, OCA2, NTNG2, ZNF549, BTN1A1, ZIK1, CILP2, MOCOS, KLF14, ZNF518B, RANBP17

Column: ncomms11089-s5.xlsx-Sheet1-Supplementary_Data_4_Literature_search_on_genes_with_age-associated_changes_in_methylation_in_human_pancreatic_islets
Caption: Supplementary Data 4Literature search on genes with age-associated changes in methylation in human pancreatic islets
Genes (27): PPRC1, TXNRD1, PBX4, GATA6, DIO3, FTL, MSX2, SNAI1, GATA3, CCND2, MAPKAPK2, VIM, DKK2, SH2B3, CD81, CCNI2, TCF7, AURKB, OAT, SLC8A1, SLC6A4, KLF14, ISM1, MRPS22, CILP2, AARS2, MTHFD2
